Paper: PMC8080970
Gene lists read by software from the paper's tables and supplementary files (Rummagene). Names were converted to human gene symbols, whatever the organism studied; row order is not kept.

Column: v1.xml-Table_2-Unnamed_0
Genes (22): ACVR1B, APC, BRAF, BRCA2, CSMD3, CTNNB1, ERBB2, FBXW7, IDH1, KRAS, LRP1B, MED12, NRAS, PIK3CA, PRKDC, RYR2, SMAD2, SMAD3, SMAD4, SYNE1, TCF7L2, TP53
